Gene lists read by software from the paper's tables and supplementary files (Rummagene). Names were converted to human gene symbols, whatever the organism studied; row order is not kept.

Genes (1823): AAK1, AARSD1, ABCA13, ABCA5, ABCA6, ABCB9, ABCC1, ABCC2, ABCC3, ABCD2, ABCD3, ABCD4, ABHD11, ABHD2, ABI1, ABR, ACAD9, ACADSB, ACADVL, ACAT1, ACE2, ACOT1, ACOT6, ACP6, ACSL1, ACTL6A, ACTN4, ACVRL1, ADAM15, ADAM33, ADAMTS13, ADCY1, ADCY7, ADD3, ADGRA2, ADGRE2, ADGRG1, ADHFE1, ADIPOQ, ADIPOR2, ADORA2B, ADPRS, ADRB1, ADRB2, ADRB3, ADSS1, AFF1, AFG2B, AGER, AGPAT5, AGT, AGTPBP1, AGTRAP, AHCY, AHDC1, AHR, AHSG, AICDA, AIF1, AIG1, AKAP1, AKAP12, AKAP9, AKR1A1, AKR1B1, AKT1, AKT2, ALDH18A1, ALDH1A1, ALDH1L1, ALDH1L2, ALDH2, ALDH6A1, ALDOA, ALKBH3, ALKBH8, ALOX12B, ALOX15B, ALOXE3, ALPI, ALPK3, AMD1, AMH, ANAPC11, ANAPC5, ANGPTL4, ANKDD1A, ANKDD1B, ANKHD1, ANKRD10, ANKRD22, ANKRD26, ANKRD46, ANKRD52, ANTXR2, ANXA2, ANXA4, ANXA5, AOC3, AOX1, AP1AR, AP4M1, APBA1, APBB1, APBB1IP, APCS, APEH, APEX1, APOA5, APOB, APOBEC1, APOBEC2, APOLD1, APOO, APPL2, AQP1, AQP4, AQP9, ARF5, ARF6, ARG1, ARHGAP15, ARHGAP39, ARHGEF1, ARHGEF2, ARHGEF25, ARHGEF39, ARHGEF4, ARHGEF40, ARHGEF7, ARID5B, ARL13B, ARL5C, ARL9, ARNT, ARSA, ARSK, ASAP1, ASAP2, ASB16, ASPDH, ASRGL1, ATAD2B, ATG12, ATP1B2, ATP2B1, ATP2B2, ATP2B3, ATP2C2, ATP5F1A, ATP5F1B, ATP5PF, ATP7A, ATP8A1, ATP9B, ATXN1, AUH, AURKB, AXL, B2M, B3GALNT2, B4GALT3, BABAM2, BACE1, BACH1, BAD, BAIAP2L2, BAX, BAZ2B, BBS10, BBS5, BBS9, BBX, BCAR1, BCAS1, BCL2, BCL2L1, BCL2L11, BCLAF1, BECN1, BGLAP, BHLHE40, BICDL2, BICRA, BIRC3, BMF, BMP15, BMP2, BMP2K, BMP4, BMS1, BNIP3, BORCS6, BPHL, BPI, BPIFB3, BRCA1, BRD2, BRD4, BRF2, BRIP1, BRPF1, BTBD10, BTBD2, BUB1B, BUD13, C1QA, C1QB, C1QC, C3, CABIN1, CACHD1, CACNA1A, CACNA1F, CACNA2D2, CACNG4, CADM3, CALCA, CALR, CAMK2B, CAMSAP1, CAMSAP3, CAMTA1, CAMTA2, CAND1, CANX, CAP1, CAPN2, CAPRIN1, CARMIL2, CARMIL3, CARNMT1, CASD1, CASKIN1, CASP1, CASP3, CASP4, CASP8, CASP9, CAST, CAT, CAV2, CAVIN1, CBLN1, CBR1, CBX6, CBY1, CC2D2A, CCDC14, CCDC157, CCDC30, CCDC6, CCDC9, CCDC93, CCL11, CCL17, CCL2, CCL20, CCL22, CCL3, CCL4, CCL5, CCL7, CCN4, CCNB1, CCND1, CCNE2, CCNQ, CCP110, CCR4, CCT6A, CD14, CD163, CD180, CD1A, CD2, CD247, CD274, CD2AP, CD36, CD3D, CD3E, CD3G, CD40, CD40LG, CD69, CD74, CD80, CD83, CD86, CD8B, CD93, CDAN1, CDC25A, CDC25B, CDC37L1, CDCA3, CDH1, CDH2, CDH5, CDHR3, CDK16, CDK4, CDK5RAP2, CDKAL1, CDKN1A, CDT1, CDX1, CEBPA, CEBPB, CEBPD, CELSR3, CENPL, CENPP, CENPU, CEP128, CEP162, CEP164, CEP192, CEP57, CEP63, CERS2, CERS4, CFAP65, CFB, CFH, CFHR3, CFLAR, CFTR, CH25H, CHD7, CHD9, CHFR, CHKA, CHMP2A, CHRD, CHRNA2, CHRNB4, CHRND, CHSY1, CHUK, CIB2, CIC, CISH, CLCN6, CLDN1, CLDN14, CLDN18, CLDN4, CLEC14A, CLGN, CLINT1, CLIP1, CLIP4, CLN5, CLPTM1, CLSPN, CLSTN1, CLU, CMAS, CMBL, CNDP2, CNNM3, CNR1, CNR2, CNTN5, COG7, COL11A1, COL16A1, COL17A1, COL1A1, COL1A2, COL20A1, COL27A1, COL2A1, COL3A1, COL4A2, COL4A3, COL4A5, COL4A6, COL5A1, COL8A2, COL9A1, COMT, CORO7, COX15, COX16, COX4I1, CPA6, CPD, CPE, CPNE7, CPTP, CPXM2, CREB1, CREB5, CREBBP, CRELD1, CRH, CRHBP, CRHR1, CRIP1, CRISPLD2, CRK, CRLF2, CRP, CRTAP, CRY1, CRY2, CRYBB2, CRYBG3, CS, CSF1R, CSF2, CSF3, CSTA, CSTB, CTAGE1, CTBP2, CTC1, CTDSPL, CTDSPL2, CTNNB1, CTRC, CTSC, CTSK, CTSS, CUTA, CXCL1, CXCL10, CXCL2, CXCL3, CXCL5, CXCL8, CXCR4, CYB5D1, CYBA, CYBB, CYP17A1, CYP19A1, CYP1A1, CYP2J2, CYP4B1, CYP7A1, CYP8B1, DAP3, DAPK2, DARS1, DAZAP2, DBR1, DCAF17, DDC, DDHD1, DDIAS, DDIT3, DDIT4, DDN, DDX11, DDX17, DDX18, DECR1, DECR2, DEF8, DEFB1, DEFB4A, DENND1A, DEPDC1, DERL2, DGKQ, DGLUCY, DHCR24, DHRS7C, DHX16, DHX37, DIP2A, DLG4, DLG5, DLL1, DMPK, DMRTA1, DMWD, DMXL2, DNAAF2, DNAH1, DNAH9, DNAJB1, DNAJB13, DNAJB2, DNAJB6, DNAJC12, DNAJC16, DNAJC25, DNASE1L3, DNM1, DNM2, DNMT1, DNTTIP1, DOCK10, DOK2, DOP1B, DPY19L1, DPYS, DQX1, DRAM1, DRC4, DRD2, DRD4, DUSP12, DUSP16, DUSP23, DUSP8, E2F2, ECD, ECE2, ECH1, ECI2, EFR3A, EGFR, EHBP1, EHHADH, EIF2AK1, EIF2AK2, EIF2AK4, EIF2B5, EIF2S2, EIF3A, EIF5B, EIF6, ELAVL2, ELOVL6, ELP1, EMB, EMC10, ENAM, ENTPD1, ENTPD8, ENTR1, ENTREP3, EP300, EPB41L5, EPHX1, EPHX2, EPPK1, ERAP1, ERCC4, EREG, ERI1, ERMP1, ERRFI1, ERV3-1, ESF1, ESR1, ESYT1, ETHE1, ETS2, ETV3, EVC2, F2R, F2RL1, F2RL2, F2RL3, F3, FAAP24, FABP1, FABP3, FABP7, FAM120A, FAM161A, FAM168A, FAM171A2, FAM76B, FAS, FASLG, FASN, FBXL5, FBXO32, FBXO41, FBXO9, FER1L6, FEZ1, FGB, FGD6, FGF10, FGF2, FGF9, FGFR2, FGFR4, FGG, FGL2, FGR, FHIP1B, FHL3, FILIP1, FLG, FLNA, FLT3, FMO5, FNBP4, FOS, FOSB, FOSL1, FOSL2, FOXD3, FOXD4, FOXI1, FOXK1, FOXO6, FOXP1, FOXP3, FPGS, FPR2, FSHB, FSHR, FTH1, FUCA1, FUCA2, FZD3, FZD6, FZD7, G6PC1, G6PD, GADD45A, GALK1, GALNS, GALR2, GANAB, GARRE1, GAS1, GATA2, GBGT1, GC, GCDH, GCFC2, GCGR, GCK, GCLC, GCLM, GDF11, GDF9, GDPD3, GEMIN5, GFAP, GFM1, GFOD2, GFUS, GGT1, GGT5, GGT7, GHDC, GHR, GJA1, GJB1, GLB1, GLIS3, GLO1, GLTP, GLYCTK, GMPPB, GNB1L, GNB2, GNG2, GNMT, GNPDA2, GNPNAT1, GOLGA2, GOLGA4, GOLGA6L2, GORAB, GOT1, GPAA1, GPBP1, GPD1, GPD2, GPHN, GPNMB, GPR183, GPR21, GPT, GPX1, GPX3, GPX4, GRAMD2B, GRHPR, GRIK3, GRIN1, GRIN2A, GRIP2, GSDMD, GSR, GSS, GSTA5, GSTM1, GSTM2, GSTP1, GSTT1, GTF2H1, GTF2H4, GTF2IRD1, GTF3C3, GTPBP4, GUSB, GYS1, GYS2, GZMA, HABP2, HACL2, HADHA, HADHB, HAGHL, HAL, HAMP, HBEGF, HBP1, HCK, HCN1, HCRT, HDAC1, HDAC10, HDAC2, HDAC3, HDAC6, HDAC7, HDC, HDGFL2, HDHD5, HECA, HECTD4, HERC1, HERC4, HES2, HHEX, HIF1A, HIVEP1, HK1, HK2, HLA-A, HLA-DRB1, HMBOX1, HMGB1, HMGB3, HMGCS2, HMOX1, HMOX2, HNF4A, HNRNPA1, HNRNPF, HNRNPLL, HOGA1, HOXA7, HPCAL4, HPD, HPS5, HR, HRH3, HROB, HSD17B4, HSD3B2, HSF1, HSP90AA1, HSPA1A, HSPA1B, HSPA5, HSPA8, HSPH1, HTRA1, HVCN1, HYAL1, ICAM1, ICAM5, ICE2, ID1, ID2, ID3, ID4, IDH2, IDO1, IDO2, IFIT2, IFIT3, IFNB1, IFNG, IFRD1, IFT57, IFT74, IGDCC3, IGF1, IGF2BP3, IGFALS, IGFBP1, IGFBP3, IGFBP4, IGFBP5, IGFBP7, IGFN1, IGSF10, IGSF3, IKBKB, IKBKE, IKBKG, IL10, IL11, IL12A, IL12B, IL13, IL15, IL16, IL17A, IL17C, IL17RA, IL17RC, IL18, IL1A, IL1B, IL1RAP, IL1RN, IL2, IL22, IL23A, IL23R, IL3, IL33R, IL38, IL4, IL6, IL6R, IL6ST, IL7, IL7R, IL9, IL9R, ILF3, IMP3, INO80E, INPP4B, INPP5B, INPP5D, INPP5J, INS, INSIG1, INSR, INTS15, IPO9, IQGAP1, IQGAP2, IQSEC2, IRAG2, IRAK1, IRAK2, IRAK3, IRAK4, IRF1, IRF2BP2, IRF3, IRS2, ISG15, ISG20, ITGA2, ITGA4, ITGA5, ITGAM, IVL, IVNS1ABP, JAK2, JCHAIN, JUN, JUNB, KAT2B, KCNA3, KCNA5, KCNC3, KCNH2, KCNH4, KCNK5, KDM2B, KDM6B, KDM8, KEAP1, KIAA0586, KIAA1191, KIAA1549, KIAA1549L, KIAA1755, KIDINS220, KIF13A, KIF13B, KIF18A, KIF2A, KIF3B, KISS1, KL, KLHDC7B, KLHL5, KLHL6, KMT2A, KMT2B, KNDC1, KNG1, KNL1, KPRP, KRABD3, KRTAP10-7, KSR1, L1CAM, L1TD1, L2HGDH, L3MBTL1, L3MBTL2, LAMA1, LAMB1, LAMB2, LAMC1, LANCL1, LARGE2, LARP1B, LBP, LCLAT1, LCN2, LDHA, LDLR, LELP1, LENG8, LEP, LGALS1, LGALS2, LGALS3, LGALS4, LHB, LHFPL1, LIF, LILRB4, LIN37, LIPE, LITAF, LPIN1, LPL, LPO, LRCH3, LRGUK, LRIF1, LRP1, LRP6, LRPPRC, LRRC15, LRRC49, LRRC4B, LRRC4C, LRRC8E, LRRIQ3, LRRK2, LSG1, LSM14B, LTBP2, LTBP4, LTBR, LTK, LXN, LY6H, LY75, LY96, LYSMD1, LYZ, MACIR, MAD1L1, MAFB, MAFF, MAGED1, MAGI3, MAGIX, MAMSTR, MAN2B2, MANF, MAOA, MAOB, MAP1LC3B, MAP2K7, MAP3K1, MAP3K4, MAP3K8, MAP4K4, MAP7D3, MAPK1, MAPK14, MAPK1IP1L, MAPK3, MAPK8, MAPKAPK2, MAPKAPK3, MAPT, MARCHF8, MARCO, MAS1, MAST4, MASTL, MAT1A, MATN2, MAVS, MBNL2, MBOAT1, MCMDC2, MDM2, MDN1, ME1, MECP2, MED14, MED16, MED20, MED23, MED25, MEGF11, MEGF6, MEIS2, MET, METTL15, METTL25B, MFSD11, MFSD2A, MGAT4A, MGLL, MGME1, MGST2, MGST3, MIB2, MICAL2, MIDN, MIEF2, MIPOL1, MLXIPL, MMD, MMP12, MMP13, MMP9, MMRN1, MMS19, MOCS1, MOGS, MON1B, MOV10, MPO, MR1, MRC1, MRGPRD, MRPL17, MRPL45, MRPL55, MRPS22, MRTFB, MT-CO1, MT-CO2, MT1E, MTAP, MTBP, MTDH, MTHFD1L, MTHFSD, MTMR4, MTNR1A, MTOR, MTSS1, MTSS2, MTURN, MTUS1, MUC2, MUC20, MUC6, MUS81, MVK, MVP, MX1, MYADM, MYBPC3, MYD88, MYLK2, MYO10, MYO15A, MYO19, MYRF, NAA25, NAB1, NABP1, NCAPD2, NCAPH, NCAPH2, NCF2, NCF4, NCKAP1L, NCOA1, NCOA2, NCOA6, NDRG1, NDUFB8, NEDD4L, NEDD9, NEK1, NEK3, NEK9, NEO1, NET1, NFATC2, NFATC4, NFE2, NFE2L2, NFIB, NFKB1, NFKB2, NFKBIA, NFKBIB, NFKBIZ, NGRN, NHERF1, NHERF4, NHLRC2, NID2, NKAPD1, NLGN2, NLGN4X, NLRP3, NLRP5, NME6, NME9, NMT1, NOCT, NOD1, NOL6, NOS1, NOS1AP, NOS2, NOS3, NOTCH1, NOTCH2, NOX1, NOX4, NPC1L1, NPEPPS, NPHP3, NPPB, NPR1, NQO1, NQO2, NR2C2, NR2F6, NR3C2, NR4A3, NRF1, NRM, NSUN4, NT5DC1, NT5DC2, NT5M, NTPCR, NTSR2, NUCB2, NUDT12, NUDT7, NUMBL, NUP155, NUP205, OBSL1, OCLN, ODF1, ODR4, OIT3, OLIG2, OPHN1, OPN1LW, OR4C16, ORM1, OSM, OTOP2, P2RX7, P2RY8, P4HA2, P4HB, P4HTM, PABPN1L, PACC1, PAICS, PAK1, PAK5, PALMD, PANK1, PAPSS1, PAQR7, PARK7, PARP1, PCGF5, PCNA, PCNT, PCSK5, PCYOX1, PDE4B, PDE6G, PDGFA, PDGFB, PDGFC, PDGFRB, PDK4, PDLIM2, PDPK1, PDZD2, PEAK1, PEBP4, PER1, PEX2, PEX6, PEX7, PFAS, PGBD3, PGGHG, PGM2, PGPEP1, PGR, PHACTR2, PHLDA1, PHLDB2, PHRF1, PIEZO1, PIGW, PIK3AP1, PIK3C2B, PIK3R1, PIP5K1A, PISD, PITPNM1, PITPNM2, PKM, PLA1A, PLA2G2D, PLA2G4A, PLAAT1, PLBD2, PLCD1, PLCG1, PLD3, PLEC, PLEK2, PLEKHG4, PLEKHN1, PLEKHO2, PLK3, PLPP6, PLXNA4, PM20D2, POC5, PODN, PODNL1, POLD3, POLG2, POLI, POLR1A, POLR1C, POLRMT, POMT1, PON1, POP1, POR, POU2F2, POU3F2, PPARD, PPARG, PPARGC1A, PPCDC, PPL, PPM1J, PPP1R10, PPP1R12B, PPP1R13B, PPP1R13L, PPP1R15A, PPP1R37, PPP1R42, PPP5C, PPY, PRC1, PRDM9, PREB, PRKAA2, PRKAB2, PRKACA, PRKACB, PRKAG2, PRKCA, PRKCQ, PRKCSH, PRKCZ, PRLR, PRMT5, PROM2, PROS1, PRR14, PRRC1, PRRC2A, PRSS12, PSMA5, PSMD13, PSME4, PSPH, PTCH1, PTCHD3, PTEN, PTGR1, PTGS2, PTK2, PTP4A1, PTPN2, PTPN21, PTPN23, PTPN7, PTPRG, PTPRJ, PTX3, PURG, PUS1, PUS7L, PUSL1, PWWP2A, PYCARD, PYM1, QDPR, QTRT1, R3HDM1, RAB12, RAB20, RAB28, RAB4B, RAD1, RAD50, RAF1, RALGAPA2, RANBP9, RAP1GAP, RASL12, RASSF8, RBMX, RCAN1, RCBTB1, RCBTB2, RDX, RECQL4, REL, RELA, RELB, RELL1, RELT, RENBP, RERE, RETSAT, RFC1, RFC4, RFX3, RGS14, RGS17, RGS19, RGS2, RHPN2, RIC3, RICTOR, RIMBP3, RIMKLB, RIOX1, RIPK3, RNASE2, RNASEL, RND3, RNF123, RNF186, RNF19A, RNF214, RNF6, RNFT1, RNH1, ROCK1, RORA, RPAP1, RPP25L, RPS27, RPS6KB1, RPS6KL1, RPTOR, RPUSD4, RRAD, RRBP1, RRM2B, RRP12, RRP1B, RSAD2, RSPH1, RSPO4, RTN4, RUFY2, RUNDC3A, RUNX1, RUNX2, RXRA, RXRB, S100A11, S100A8, S100A9, S100B, S1PR1, SAAL1, SALL3, SATB1, SBK1, SBK2, SBSPON, SC5D, SCAI, SCAMP1, SCAP, SCG2, SCUBE3, SCYL2, SDC1, SEC24D, SEC31B, SELE, SEMA3C, SEMA4A, SEMA4C, SEMA4G, SEMA5A, SENP2, SEPTIN11, SEPTIN2, SEPTIN5, SERINC5, SERPINA3, SERPINB1, SERPINB10, SERPINB12, SERPINE1, SERPINE2, SERPINF2, SETD1B, SETD4, SFTPD, SFXN1, SGIP1, SGK2, SH2D7, SH3KBP1, SH3RF1, SHANK1, SHANK3, SHF, SHH, SHISA7, SHISAL1, SHMT1, SHMT2, SHPRH, SIAE, SIK2, SIRT1, SIX5, SKA3, SKIL, SLAIN2, SLC10A7, SLC11A2, SLC12A7, SLC16A3, SLC16A5, SLC17A3, SLC17A7, SLC22A16, SLC22A6, SLC24A3, SLC25A10, SLC25A12, SLC25A29, SLC25A6, SLC26A2, SLC26A5, SLC2A1, SLC2A4, SLC2A5, SLC30A1, SLC30A4, SLC30A5, SLC30A7, SLC35E2B, SLC37A3, SLC38A2, SLC38A8, SLC39A10, SLC39A12, SLC39A13, SLC39A14, SLC39A3, SLC39A4, SLC40A1, SLC44A4, SLC4A11, SLC66A1, SLC67A1, SLC6A3, SLC7A11, SLC7A2, SLC7A5, SLC7A8, SLCO1A2, SLCO1B3, SLCO3A1, SLF2, SMAD3, SMARCA4, SMARCD2, SMC1A, SMC4, SMIM11, SMNDC1, SMOC1, SMURF2, SNAP47, SNCA, SNX16, SNX25, SNX9, SOBP, SOCS1, SOCS2, SOCS3, SOD1, SOD2, SOD3, SOWAHC, SOX18, SOX2, SP1, SPAG9, SPATA22, SPATA2L, SPG7, SPHK2, SPI1, SPINT1, SPP1, SPRED2, SPRR3, SQSTM1, SRC, SRI, SRL, SRPK2, SRSF1, SRSF2, SRSF4, SRSF5, SSBP2, ST7L, STAG2, STAR, STARD5, STARD8, STARD9, STAT1, STAT3, STAT4, STBD1, STK17B, STOM, STON1, STON2, STRIP1, STT3B, STX19, STXBP5L, SUGP1, SULT1A1, SULT1B1, SULT1E1, SUMO2, SVEP1, SYNCRIP, SYNE1, SYNE2, SYNGAP1, SYNRG, SYP, SYT11, SZT2, TACC1, TAF3, TAF6, TAF8, TAP2, TARBP1, TARBP2, TAT, TBC1D1, TBC1D14, TBC1D15, TBC1D24, TBK1, TCP1, TCTA, TDO2, TDRKH, TEX35, TF, TFAM, TFG, TFRC, TGFB1, TGFB3, TGIF1, TGIF2, TGM2, TGM3, TGM6, THADA, THBS1, THRAP3, THYN1, TICRR, TIMP1, TIMP3, TIPARP, TIRAP, TJP1, TLCD2, TLN2, TLR2, TLR4, TLR6, TMC8, TMEFF2, TMEM100, TMEM102, TMEM121, TMEM141, TMEM164, TMEM171, TMEM182, TMEM214, TMEM245, TMEM252, TMEM273, TMEM42, TMEM65, TMEM8B, TMTC1, TMTC2, TMTC4, TMUB2, TNF, TNFAIP3, TNFRSF11A, TNFRSF21, TNFRSF25, TNFRSF4, TNFSF13B, TNIK, TNN, TNNI3, TNRC18, TOM1, TOP3B, TOR1AIP2, TOR4A, TPH1, TPX2, TRA, TRAF2, TRAK1, TRAM2, TRANK1, TRIB3, TRIM2, TRIM32, TRIM36, TRIM47, TRIM5, TRIM54, TRIO, TRMT2B, TRMT44, TRMT5, TRMU, TRPM7, TRPT1, TRPV1, TSC22D3, TSEN15, TSGA10IP, TSPAN14, TSPAN18, TTC38, TTC4, TTC5, TTLL12, TTLL5, TTLL6, TTLL8, TTN, TTPA, TTYH3, TUBB4B, TUBB6, TUBGCP3, TUBGCP6, TUFM, TWF1, TXLNB, TXLNG, TXN, TXNDC11, TXNRD1, TYMP, UACA, UBE2I, UBE2T, UBP1, UGT1A1, ULK1, UNC13A, UPB1, UPF3A, UPP1, UPRT, UQCC5, UQCRC1, URB1, USF3, USP16, USP18, USP2, USP22, USP25, USP28, USP31, USP34, USP37, USP44, USP7, UTP20, UTP23, VAV1, VCAM1, VDAC1, VEGFA, VEGFC, VEZT, VGLL4, VIM, VMO1, VPS26C, VPS35L, VPS8, VSNL1, VSTM2B, VTN, VWDE, WDFY3, WDR11, WDR13, WDR25, WDR35, WDR4, WDR76, WDR77, WDR86, WDR90, WDR97, WHR1, WIPF1, WIPF3, WNK1, WNT1, WNT10B, WNT4, WWC1, XDH, XIAP, XPA, XPO1, XPR1, XRCC1, XRCC5, XRRA1, XYLT1, YARS2, YIPF1, YIPF3, YLPM1, YWHAH, ZBTB20, ZBTB24, ZBTB38, ZBTB49, ZC3H12C, ZC3H4, ZC3H6, ZCCHC9, ZDHHC18, ZDHHC4, ZFAND5, ZFAND6, ZFPM1, ZFY, ZFYVE28, ZFYVE9, ZHX1, ZIK1, ZMYND12, ZNF142, ZNF23, ZNF239, ZNF334, ZNF397, ZNF423, ZNF572, ZNF652, ZNF678, ZNF689, ZNF696, ZNF770, ZNHIT6, ZNRF3, ZSCAN10, ZSWIM7, ZSWIM8
Column: 40360_2026_1215_MOESM1_ESM.xlsx-parting_targets-lipopolysaccharide_E_coli_O55-B5

Genes (18): ACTA2, AKT1, CCND3, CDH5, CDKN1A, COL1A1, GPT, IL6, JAK2, MAPK14, NOS2, PTGS2, SEMA4D, STAT1, STAT3, TGFB1, TNF, VEGFA
Column: 40360_2026_1215_MOESM1_ESM.xlsx-parting_targets-lycorine

Genes (109): ACTB, ADAM10, ADAM17, AIM2, AKT1, ALOX5, APAF1, ATP5PO, BAK1, BAX, BCL2, BDNF, BIRC3, CALM1, CASP3, CASP8, CASP9, CCND1, CDH1, CDK4, CGB3, CHRNA7, CHUK, CREB1, CRYAB, CXCL8, DLG4, DNAH12, DNAH17, DRD2, EGFR, FAS, FGF2, FN1, GAP43, GLI1, GNG11, GNRH1, HEXB, HRH2, HTR1A, ICAM1, IKBKB, IL18, IL1B, IL4, IL6, IL6R, JAK2, JUN, KDR, LHCGR, MAP2, MAPK1, MAPK3, MECP2, MMP2, MMP3, MMP9, MT-ATP6, MT-ND1, MT-ND2, MT-ND4, MT-ND4L, MT-ND5, NDUFA2, NDUFB10, NFKB1, NFKBIA, NOS1, NOS2, NTRK2, P2RX7, PARP1, PDGFRB, PLA2G1B, PLA2G2A, PLA2G4A, PLCG1, PTCH1, PTGS2, RAB11A, RAB5A, RAC1, RELA, SCN10A, SCN11A, SDHC, SELE, SHH, SLC6A3, SOCS3, STAT3, SYP, TBXA2R, TGFA, TGFB1, TLR4, TNF, TNFRSF10A, TNFRSF21, TNFRSF25, TRAF6, TRPV1, UQCRFS1, VCAM1, VDAC1, VEGFA, XIAP
Column: 40360_2026_1215_MOESM1_ESM.xlsx-parting_targets-Melitten

Genes (1170): AACS, ABCA1, ABCG1, ABCG2, ABTB3, ACAA2, ACACA, ACAN, ACE, ACHE, ACOT13, ACP1, ACSL1, ACSL6, ACTA1, ACTA2, ACTB, ACTR1A, ACTRT2, ADA, ADAM19, ADCY7, ADCYAP1, ADCYAP1R1, ADGRA1, ADGRG1, ADGRL1, ADIPOR2, ADK, ADM2, ADNP, ADORA2A, ADRB1, ADRB2, ADTRP, AGER, AGTR1, AGTR2, AHR, AHRR, AK3, AK5, AKR1A1, AKT1, AKT2, ALAD, ALB, ALDH1A1, ALOX12, ALOX5, AMD1, AMH, AMHR2, ANGPT4, ANGPTL4, ANO3, ANXA1, APEH, APEX1, API5, APOE, APP, AQP4, ARC, ARF1, ARF3, ARGLU1, ARHGEF26, ARHGEF7, ARID1A, ARL15, ARNT, ARPP21, ARRB1, ARVCF, ASCL1, ASCL2, ASPM, ATF3, ATF6, ATM, ATOH1, ATP5F1A, ATP5F1E, ATP6V0A4, ATP9A, ATR, ATRN, ATRX, AVP, AXIN1, B4GALT2, BAD, BAP1, BAX, BCAS1, BCL11B, BCL2, BCL2A1, BCL2L1, BCL2L10, BDNF, BECN1, BGLAP, BIRC2, BIRC5, BMI1, BMP4, BMP7, BNIP3, BOK, BRAF, BRCA1, BRD2, BST2, BTF3, BTG2, BTK, C1R, C1S, C3AR1, C5AR1, C7, CACNA1C, CACNA1D, CACNA1F, CACNA1H, CACNA2D1, CACNG1, CADM3, CALB1, CALCRL, CALM1, CALR, CAMK2A, CAMK4, CAMP, CAP1, CAPN10, CAPZA2, CARTPT, CASP1, CASP12, CASP14, CASP2, CASP3, CASP8, CASP9, CAT, CAV2, CBL, CBLN1, CBX3, CBX5, CCDC136, CCDC159, CCDC167, CCDC88A, CCK, CCL16, CCL2, CCL5, CCN1, CCN2, CCN5, CCNA2, CCNB1, CCND1, CCND2, CCNE1, CCNG2, CCNL2, CCR5, CCR6, CCS, CD151, CD4, CD44, CD46, CD59, CD68, CD86, CD9, CDC25A, CDC42, CDC6, CDH1, CDH11, CDH2, CDK1, CDK13, CDK2, CDK4, CDK6, CDKN1A, CDKN1B, CDKN2A, CDS1, CEACAM1, CEBPA, CEBPB, CELF6, CENPE, CERS6, CETN2, CETN3, CFAP43, CGA, CGREF1, CHAT, CHD2, CHEK2, CHGA, CHGB, CHRNA1, CHRNA10, CHRNA2, CHRNA3, CHRNA4, CHRNA5, CHRNA6, CHRNA7, CHRNA9, CHRNB1, CHRNB2, CHRNB3, CHRNB4, CHRND, CHRNG, CIAO1, CIB1, CIDEA, CIRBP, CKMT2, CKS1B, CKS2, CLCA2, CLCC1, CLCN3, CLDN4, CLIC1, CLMP, CLSTN1, CMTM5, CNN2, CNR1, CNTN1, COL1A1, COL1A2, COL2A1, COL3A1, COL6A1, CORT, COX7A2L, COX7C, CRABP2, CRCT1, CREB1, CREB3, CREB5, CREBBP, CRH, CRP, CRYAB, CS, CSDC2, CSF2, CSN2, CSNK2A1, CST3, CTNNB1, CTSB, CTSH, CTSL, CXCL1, CXCL2, CXCL8, CXCR2, CXCR3, CXCR4, CYCS, CYP11A1, CYP11B1, CYP17A1, CYP19A1, CYP1A1, CYP1A2, CYP1B1, CYP26A1, CYP2A13, CYP2A6, CYP2B6, CYP2E1, CYP3A4, CYP4F3, DBH, DCAF16, DDB1, DDHD2, DDIT3, DDIT4, DDX17, DEDD, DEFB129, DFFB, DHCR24, DHFR, DHPS, DHRS3, DHX36, DLG4, DNAJA1, DNAJB9, DNASE2, DNM1L, DNMT1, DPP4, DRD1, DRD2, DRD3, DTYMK, DUSP1, DUSP11, DUSP6, DVL2, DYNC1LI2, E2F1, E2F2, E2F3, E2F4, E2F5, EBF2, ECM1, EDN1, EDNRA, EDNRB, EEF2, EFHD1, EFNA2, EFNB3, EGFR, EGR1, EGR2, EGR3, EIF2AK2, EIF2AK3, EIF2B4, EIF2S1, EIF4E, EIF4E3, EIF4EBP1, EIF5, ELK1, EMC3, EMCN, EML4, EMP1, ENC1, ENG, ENO1, ENTPD3, EPHA3, EPHB3, EPO, ERN1, ERP44, ERRFI1, ESR1, ETFA, ETFB, EVPLL, EZR, F2, F2RL2, F3, FAH, FAM107A, FAM120A, FAS, FASLG, FASN, FAT1, FAT2, FBN1, FBXL12, FBXW5, FEZ1, FGF2, FGF7, FLRT2, FLT3, FMO3, FN1, FOLR1, FOS, FOSB, FOXO1, FOXP1, FOXP3, FSCN1, FSHB, FSHR, FXYD1, FXYD7, FYN, G6PD, GAB1, GABRA3, GABRA5, GABRA6, GABRG2, GAD1, GAD2, GAL, GALE, GALK2, GAP43, GAPDH, GATA2, GATA4, GATA6, GATAD2B, GCH1, GCLC, GCM1, GCNT2, GDF1, GEM, GFAP, GGCT, GGT1, GHITM, GJA1, GJA4, GJC2, GLIPR1, GM2A, GMFB, GNAI2, GNG10, GNG11, GNRHR, GOLGA4, GOLT1B, GOSR2, GPATCH2, GPNMB, GPR50, GPR6, GPR83, GPR88, GPRASP1, GPRC5B, GPRC5C, GPT, GPX1, GPX3, GRAMD1B, GRID1, GRID2, GRIK2, GRM1, GRM2, GRM5, GSDMA, GSK3A, GSK3B, GSR, GSTA4, GSTK1, GSTM2, GUCA1A, H2AX, H2AZ2, H2BC4, H2BC5, H3C1, HAND1, HAVCR1, HDAC1, HDAC2, HDAC4, HDAC7, HDDC2, HELLS, HEY1, HGF, HIF1A, HINT1, HIPK1, HLA-B, HLA-DQB1, HLA-DQB2, HLA-DRA, HLA-DRB1, HLA-DRB5, HLA-F, HLTF, HMGA1, HMGCR, HMGCS1, HMOX1, HNRNPA3, HNRNPC, HNRNPH2, HNRNPL, HNRNPLL, HNRNPR, HOMER1, HOXB9, HP1BP3, HPCA, HPCAL4, HRAS, HSD11B1, HSD11B2, HSD17B1, HSD17B3, HSD17B7, HSD3B1, HSP90AA1, HSPA5, HSPE1, HTR1A, HTR1B, HTR2A, IBSP, ICAM1, ID1, ID2, ID3, IDI1, IFI27, IFI44, IFI44L, IFI6, IFIH1, IFIT1, IFITM1, IFNAR1, IFNB1, IFNG, IGF1, IGF1R, IGF2, IGF2BP2, IGFBP2, IGSF1, IGSF3, IHH, IL10, IL12A, IL12B, IL17A, IL18, IL1A, IL1B, IL1R1, IL1RN, IL2, IL33, IL3RA, IL4R, IL6, IL7, IL9, INHBB, INPPL1, INSIG1, INSR, IRAK1, IRF6, IRF7, IRF8, IRF9, IRS1, IRX3, ISG15, ISG20, ITGA2B, ITGAL, ITGAV, ITGB1, ITGB3, ITGB5, ITM2B, ITPKB, IVL, JAGN1, JAK2, JMJD6, JUN, JUNB, KAT6B, KCND3, KCNH2, KCNK1, KDM7A, KDR, KIF21B, KIF3B, KLF10, KLF11, KLF4, KLK5, KMT2C, KNG1, KRT15, KRT6B, KRT80, KRT85, LAMB1, LAMP2, LCE1B, LCK, LCP1, LDLR, LDLRAD3, LEP, LEPR, LGALS1, LHB, LIG4, LIN7C, LIPE, LITAF, LMO7, LMTK1, LPAR4, LPL, LRRFIP1, LRRTM4, LTB, LTF, LTN1, LYL1, LYNX1, LYSMD3, MADD, MAOA, MAP2K1, MAP2K6, MAP2K7, MAPK1, MAPK11, MAPK13, MAPK3, MAPK8, MAPK9, MAST2, MBP, MCL1, MCMDC2, MCTP1, MDH2, MDM2, ME1, MED24, MED28, MEF2C, METTL3, MGP, MKI67, MLPH, MME, MMP1, MMP13, MMP2, MMP3, MMP7, MMP9, MPO, MRM3, MRPL10, MRPL20, MRPL41, MRPL54, MRPL9, MSMO1, MST1, MSX1, MT-CO1, MT1E, MT3, MTCH1, MTF2, MTIF2, MTOR, MX1, MYBL2, MYC, MYH7, MYL6, MYO5B, MYO9A, MYOF, MYPN, NAMPT, NANOG, NCAM1, NCF1, NDUFA5, NDUFAF2, NDUFB5, NDUFB8, NEDD9, NEFM, NFATC2, NFE2L1, NFKB1, NFKB2, NFKBIA, NFKBIB, NFKBIE, NFYB, NGB, NGF, NGFR, NHERF2, NIBAN1, NIN, NKAIN3, NLRP3, NME3, NME6, NOS2, NOS3, NOTCH4, NOX4, NPAS3, NPL, NPY, NR1H2, NR1H3, NR3C1, NR3C2, NR4A1, NR5A1, NRN1, NRXN3, NSF, NT5DC1, NTNG1, NTRK1, NTRK2, NTSR1, NUDT4, NUPR1, OAS1, OCLN, OGDH, OGG1, OGT, OLFM4, OPALIN, OPRD1, OPRK1, OPRL1, OPRM1, OR4D6, ORC2, P3H3, P4HB, PAK2, PANK3, PARK7, PARP1, PARP4, PATJ, PAX3, PAX6, PAX8, PCF11, PCNA, PDE10A, PDGFA, PDGFB, PDGFRB, PDIA6, PDK1, PDK2, PDLIM2, PENK, PER1, PES1, PFDN1, PFN1, PGF, PGR, PHB1, PHF21A, PHF3, PHGDH, PHLDB1, PHLDB3, PHLPP1, PHTF1, PICK1, PIDD1, PIGA, PIGC, PIGF, PIK3CA, PIN1, PIP5K1C, PKLR, PKN2, PLA2G12A, PLA2G4A, PLAA, PLAT, PLAU, PLAUR, PLCD4, PLCG1, PLD1, PLD2, PLEKHG1, PLIN2, PLK2, PLLP, PLOD3, PNMT, PNOC, PNPLA2, PNPLA4, PNPLA8, POMC, PON1, PON2, POU2AF1, POU2F1, POU5F1, PPAN, PPARA, PPARG, PPARGC1A, PPM1B, PPP2R3A, PPP2R3C, PPP2R5D, PPP3R1, PRDM16, PRDX3, PRG4, PRKAA2, PRKAB1, PRKAR2B, PRKCA, PRKCB, PRKCD, PRKCE, PRKCSH, PRKCZ, PRKN, PRL, PROK1, PROM2, PROX1, PRPF38B, PRPS1, PRR18, PRRC2C, PRSS1, PSMB6, PSMC2, PSMC4, PSMC5, PSMG1, PSMG2, PTAFR, PTBP2, PTEN, PTGES, PTGS2, PTK2, PTPRA, PTX3, PVALB, PYCARD, QKI, RAB2A, RAB6A, RAC2, RAD1, RAD50, RAET1E, RAF1, RAMP1, RAMP2, RAMP3, RAPGEF3, RARG, RASA3, RB1, RBBP4, RBBP5, RBBP6, RBBP9, RBCK1, RBFOX3, RBL1, RBL2, RBM25, RELA, RELN, REM2, RETN, RFXAP, RGS1, RGS13, RGS2, RHOB, RIC3, RIGI, RLBP1, RLF, RND3, RNF145, RPH3A, RPL26, RPL5, RPL7A, RPP38, RPS24, RPS25, RPS27A, RPS5, RPS6, RPS6KB1, RPS6KB2, RPTOR, RSAD2, RSPO3, RUNX1T1, RYR2, S100A10, S100A14, S100A2, S100A6, S100B, S1PR1, SACK1F, SAP30L, SAR1B, SC5D, SCAF11, SCARB1, SCD, SCG2, SCN1A, SCN5A, SDC4, SEC61G, SENP6, SEPTIN7, SEPTIN8, SERINC3, SERPINE1, SERPINF1, SERPINH1, SERTAD4, SF3B6, SFPQ, SFTPA1, SFTPC, SGK1, SGPP1, SH2D2A, SH3D19, SH3KBP1, SHOX2, SIRT1, SIVA1, SLBP, SLC17A6, SLC18A3, SLC19A1, SLC1A1, SLC22A1, SLC22A2, SLC25A48, SLC35A1, SLC37A2, SLC39A6, SLC47A1, SLC47A2, SLC5A7, SLC6A3, SLC6A7, SLC7A5, SLCO2A1, SMAD1, SMAD2, SMAD3, SMAD9, SMPD3, SNAI1, SNAI2, SNAPC3, SNCA, SNCG, SNRK, SOCS3, SOD1, SOD2, SOS1, SOST, SOWAHA, SOX18, SOX9, SP1, SPAG9, SPP1, SPRR2D, SPTLC3, SQSTM1, SRC, SREBF1, SRGAP2, SRP9, SRPX2, SST, ST8SIA3, STAC, STAR, STAT1, STAT2, STAT3, STAT5B, STAT6, STC2, STEAP1, STIP1, STK25, STRIP2, STX4, STXBP3, SUB1, SUPT4H1, SYNE1, SYNGR2, SYNPO, SYT3, SYT4, SYT9, TAB1, TACR1, TADA2B, TAGLN2, TAOK1, TBXA2R, TENT4A, TEX264, TF, TFDP1, TFPI2, TFRC, TGFA, TGFB1, TGFBR1, TGFBR2, TH, THOC1, TIMP1, TIMP2, TIMP3, TIMP4, TINAGL1, TIPARP, TIRAP, TJP1, TLR4, TMCC3, TMEM125, TMEM163, TMEM222, TMEM41B, TMEM63A, TMEM97, TNF, TNFRSF11B, TNFRSF1A, TNFSF11, TNK2, TOMM70, TOPBP1, TP53, TPH2, TPP2, TPR, TRA2A, TREM1, TRIB2, TRIM22, TRIM28, TRIP11, TRNP1, TRPV1, TSC22D1, TSHR, TSPO, TUBA4A, TUBB, TUBB4A, TUT4, TWF2, TWIST1, TXN, TXNDC9, TXNIP, U2SURP, UBA2, UBB, UBC, UBE2C, UBE2D2, UBE2I, UBE3A, UCHL1, UCP1, UFM1, UGP2, UGT1A3, UGT1A4, UGT1A5, UGT1A9, UNC119, UNC45B, UNC5B, UPP1, UQCRC2, UQCRFS1, URI1, UROS, VAMP4, VCAM1, VCAN, VEGFA, VIM, VPS28, VPS41, VRK2, VWF, WBP4, WNT4, WNT7B, XAF1, XBP1, XDH, XIAP, XRCC1, YES1, YIPF4, ZC3H7A, ZCCHC7, ZCCHC9, ZEB1, ZFP30, ZFP36, ZFP42, ZFR, ZFYVE9, ZIC1, ZMYND8, ZNF146, ZNF468, ZNF605, ZNF737, ZNRF1
Column: 40360_2026_1215_MOESM1_ESM.xlsx-parting_targets-Nicotine

Genes (27): ABCC1, AR, ARG1, ATF4, CCL2, CDH1, CDH2, CDX2, DOCK8, EIF2A, EIF2AK2, IFNA2, IL17A, IL6, JAK2, LATS1, MPO, NOS2, NR1I3, OCLN, SLIT3, SNAI1, STAT3, SUSD6, TJP1, VIM, YAP1
Column: 40360_2026_1215_MOESM1_ESM.xlsx-parting_targets-nitazoxanide

Genes (319): ABCA1, ABCB11, ABCD3, ABCG1, ABCG2, ACAA1, ACAA2, ACACA, ACACB, ACAD9, ACADL, ACADM, ACADS, ACADSB, ACADVL, ACAT1, ACAT2, ACE, ACLY, ACOT1, ACOT12, ACOT4, ACOT6, ACOT7, ACOT8, ACOX1, ACOX2, ACSL1, ACSL3, ACSL4, ACSL5, ACTA2, ADAM17, ADIPOQ, ADIPOR1, ADIPOR2, AGPAT1, AGPAT2, AGPAT5, AHR, AKR7L, AKT1, ALB, ALDH1A1, ANGPTL4, ANXA2, APOA1, APOA4, APOA5, APOB, APOC3, APOC4, APOE, APP, ARG1, ATF6, ATG5, ATG7, B4GALT5, BACE1, BAX, BCL2, CASP3, CASP9, CAT, CAV2, CCK, CCL2, CCL5, CD36, CDKN1A, CIDEC, COL1A1, COX10, CPT1A, CPT2, CREBBP, CRP, CXCL10, CXCL2, CXCL3, CXCL5, CXCL8, CYCS, CYP1A1, CYP1A2, CYP24A1, CYP26A1, CYP26B1, CYP2A6, CYP2B6, CYP2E1, CYP3A4, CYP4A11, CYP7A1, DDIT3, DECR1, DERL1, DGAT1, DGAT2, DHDDS, DNM1L, DST, DYNC1H1, DYNC1I1, E2F1, ECH1, ECHS1, EDN1, EGFR, EHHADH, EIF2AK3, ELOVL5, ELOVL6, ENO3, ERLIN1, ERN1, FABP1, FABP2, FABP4, FAS, FASN, FDFT1, FDPS, FFAR1, FGF2, FGF21, FIS1, FLOT1, FNTA, FNTB, FOXA1, FOXO1, FTH1, G6PC1, GBA1, GCG, GCLC, GCLM, GGPS1, GGT1, GH1, GHRL, GLP1R, GLUD1, GLUD2, GNA11, GNAQ, GNAT3, GPAM, GPAT3, GPAT4, GPT, GPX4, GREB1, GSK3B, GSTA1, HADH, HADHA, HADHB, HAVCR1, HIF1A, HILPDA, HMGCR, HMGCS1, HMOX1, HNF4A, HSDL2, HSPA5, IFNA2, IL18, IL1A, IL1B, IL6, INS, INSR, IRS2, IYD, JAK1, JAK2, KEAP1, LAMB1, LDLR, LEP, LIPC, LIPG, LOX, LPIN1, LPIN2, LPIN3, MAP1LC3B, MAP3K8, MAP4K4, MAPK1, MAPK14, MAPK3, MAPK8, MCAT, MECR, MFF, MFN1, MGLL, MLKL, MLXIPL, MMP2, MMP9, MT2A, MTTP, NFE2L2, NFKB1, NOS3, NPC1L1, NQO1, NR0B2, NR1H3, NR1H4, NR1I2, NR1I3, NRF1, NTS, P2RX7, PARP1, PC, PCK1, PCK2, PDGFA, PDGFB, PDK4, PDSS1, PEBP1, PECR, PGAM5, PIK3C2A, PINK1, PKLR, PLD1, PLEK, PLIN1, PLIN2, PLIN3, PLIN4, PLIN5, PLPP6, PNPLA3, PON1, PPARA, PPARD, PPARG, PPARGC1A, PRKAA1, PRKAA2, PRKCA, PRKN, PSEN1, PTGS2, PYY, RAB18, RABGGTA, RABGGTB, RB1, RELA, RHEB, RHOB, RIPK1, RIPK3, ROCK2, RXRA, SCARB1, SCD, SCD5, SCP2, SERPINE1, SIRT1, SIRT4, SLC13A1, SLC16A9, SLC25A11, SLC25A20, SLC25A22, SLC27A1, SLC27A2, SLC27A4, SLC2A1, SLC2A2, SLC6A3, SMIM20, SNAP23, SOCS1, SOCS2, SOCS3, SOD1, SOD2, SQSTM1, SREBF1, SULT2A1, TBXA2R, TECR, TFAM, TFRC, TGFB1, TGFB2, THRSP, TIMP1, TNF, TNFAIP2, TP53, TRPV1, TTR, TUBB2A, TUFM, UCP2, UCP3, UGCG, VAMP4, VCAN, VDR, VNN1, XBP1, YAP1
Column: 40360_2026_1215_MOESM1_ESM.xlsx-parting_targets-Oleic_Acid

Paper: PMC13794797 (part 2 of 3)
